Gene lists read by software from the paper's tables and supplementary files (Rummagene). Names were converted to human gene symbols, whatever the organism studied; row order is not kept.

Genes (143): AFDN, AHNAK, AHNAK2, APBA1, APBA2, APBA3, ARHGAP21, ARHGAP23, ARHGEF11, ARHGEF12, CARD11, CARD14, CASK, CNKSR2, CNKSR3, CYTIP, DEPTOR, DLG1, DLG2, DLG3, DLG4, DLG5, DVL1, DVL2, DVL3, ERBIN, FNIP1, FRMPD1, FRMPD2, FRMPD4, GIPC1, GIPC2, GIPC3, GOPC, GORASP2, GRID2IP, GRIP1, GRIP2, HTRA1, HTRA2, HTRA3, HTRA4, IL16, INTU, LDB3, LIMK1, LIMK2, LIN7A, LIN7B, LIN7C, LMO7, LNX1, LNX2, LRRC7, MAGI1, MAGI2, MAGI3, MAGIX, MAST1, MAST2, MAST3, MAST4, MPDZ, MPP1, MPP2, MPP3, MPP4, MPP7, MYO18A, NHERF1, NHERF2, NHERF4, NOS1, PALS1, PARD3, PARD3B, PARD6A, PARD6B, PARD6G, PATJ, PDLIM1, PDLIM2, PDLIM3, PDLIM4, PDLIM5, PDLIM7, PDZD11, PDZD2, PDZD4, PDZD7, PDZD8, PDZK1, PDZRN3, PDZRN4, PICK1, PPP1R9A, PPP1R9B, PREX1, PREX2, PRX, PSMD9, PTPN13, PTPN3, PTPN4, RADIL, RAPGEF2, RGS12, RGS3, RHPN1, RHPN2, RIMS1, RIMS2, SCRIB, SDCBP, SDCBP2, SHANK1, SHANK2, SHANK3, SHROOM2, SHROOM3, SHROOM4, SIPA1, SIPA1L1, SIPA1L2, SIPA1L3, SNTA1, SNTB1, SNTB2, SNTG1, SNTG2, SNX27, SYNJ2BP, SYNPO2, SYNPO2L, TAMALIN, TAX1BP3, TIAM1, TIAM2, TJP1, TJP2, TJP3, USH1C, WHRN
Column: pone.0054581.s008.xlsx-A-PDZ_containing_protein_list
Caption: Predicted amino acid sequence and actual translation of cloned DNA constructs are given in **Table S4**  Related to Materials and Methods. Amino-acid sequences of the PDZ domains used in this study.(XLSX)  Click here for additional data file

Paper: PMC3563628
